Source: Rummagene, which extracts columns of genes from supplementary tables. Genes are given as human symbols even where the study used another organism, and not in the table's order.

Genes (5): FAF1 KRT8 LACTB MSH2 NSD2
Column: 13046_2023_Article_2901.nxml--KO_or_Overexpression
Caption: lncRNAs, drug resistance genes (especially oncogenes), TSG, as well as hereditary CRC-related genes (Table **3**)  The CRISPR/Cas9 mediated genome editing in CRCCYTORKOCRISPR/Cas9-based RNA-tracking systemKO or OverexpressionNSD2LACTBFAF1MSH2

Paper: PMC10664500
